Source: Rummagene, which extracts columns of genes from supplementary tables. Genes are given as human symbols even where the study used another organism, and not in the table's order.

Genes (22): MAPK1 MAPK3 ESR1 APOB ADIPOQ PPARG NR1I2 PTGS2 AKT1 BCL2 ESR2 UGT1A1 CAT ABAT SOAT1 PIK3CG GSTP1 CYP19A1 CASP3 ACTB CYP1B1 SOD1
Column: medi-101-e31787.nxml--Gene
Caption: molecularly docked. The results of the final molecular docking study are shown in Table **4**  The docking results for each target with compound (kcal/mol)NRAKT1ESR1ACTBMAPK3MAPK1SRCCAT

Genes (21): PDE4D PPARD PAH NFE2L2 NLRP3 PDE4B CTSB HK1 AR TTR AMY1C F2 MTOR AMY1B AMY1A SRC MAOB FGFR1 SHBG ADORA2A ABCG2
Column: medi-101-e31787.nxml--Gene_1
Caption: molecularly docked. The results of the final molecular docking study are shown in Table **4**  The docking results for each target with compound (kcal/mol)NRAKT1ESR1ACTBMAPK3MAPK1SRCCAT

Genes (8): CAT AKT1 ESR1 CASP3 MAPK3 MAPK1 ACTB SRC
Column: medi-101-e31787.nxml--Core_target
Caption: molecularly docked. The results of the final molecular docking study are shown in Table **4**  The docking results for each target with compound (kcal/mol)NRAKT1ESR1ACTBMAPK3MAPK1SRCCAT

Genes (7): ACTB MAPK1 ESR1 AKT1 CAT SRC MAPK3
Column: medi-101-e31787.nxml--Compounds
Caption: molecularly docked. The results of the final molecular docking study are shown in Table **4**  The docking results for each target with compound (kcal/mol)NRAKT1ESR1ACTBMAPK3MAPK1SRCCAT

Paper: PMC9678605
